Paper: PMC4388694
Gene lists read by software from the paper's tables and supplementary files (Rummagene). Names were converted to human gene symbols, whatever the organism studied; row order is not kept.

Column: pone.0122874.s001.docx-0-Gene_Symbol
Caption: deposited in the Sequence Read Archive (SRA) of the NCBI (http://www.ncbi.nlm.nih.gov/sra/; accession numbers in **S1 Dataset**)  Lists displaying all genes with up-regulated expression in uterine biopsies from non-pregnant cows (Table A.) and from pregnant cows (Table B.) (Padj<0.1).(DOCX)  Click here for additional data file
Genes (149): SPRY4, EGFLAM, PDGFRB, CACNA1A, APOE, ADAM12, PODN, FBLN1, LAYN, ADAMTS1, TMEM26, CEMIP, IGF2, LRRTM3, EMILIN2, SMAD9, MDFI, CCDC80, LRRC4C, SCN2B, RHOBTB1, BCL6B, CBFA2T3, NKX6-1, PIPOX, SHE, BGN, APOD, SNX30, PLCD4, MRC2, SHANK3, PLXND1, AGRN, NNAT, PLD1, ENTPD1, LYNX1, ANXA9, GPR65, OSR1, SNN, TRMT44, PDK4, INF2, TMEM119, TRPV2, INPP5D, SYT1, APBB2, ATP1A2, S1PR1, SESN3, BMP6, CXCL3, SLC30A2, PCSK6, CDH5, LAMB2, DDR2, INSYN2A, ARHGAP30, LGI2, DIO2, KCTD12, C1QB, PTPN13, MXRA5, FGD5, ELAPOR2, TIMELESS, SOD3, ICAM1, ARHGEF4, SCARF1, ZNF366, PRDM1, MXRA8, LVRN, IL7R, PREX1, MILR1, PNMT, ULBP3, PLXDC1, INVS, NR3C1, LHX6, MGLL, SERPINB9, MFAP2, TMEM132E, MATN2, LRRN1, CPAMD8, EPB41L3, PLBD1, PDE4D, EMP1, SPON1, TGFBR2, ACVRL1, SLITRK6, TLR7, KANK3, HCLS1, MSC, MUSTN1, RDH10, TCF12, KLK4, ZBTB16, SEMA5A, TMEM61, NPR3, GALNT16, SH2D3C, IGDCC4, APOLD1, ST3GAL4, ITK, ROBO1, PLAC9, APBB1IP, TIMP3, RASGRF2, DNM1, MYLIP, FRAS1, LPAR1, TWIST2, DUSP1, ANGPT4, FZD4, PEAR1, TNFRSF19, NGLY1, CPXM1, CD14, PLP1, RASSF8, AK5, NKD2, COL7A1, HYAL1, RIPOR3, PTGES, EPOR, SFRP1

Column: pone.0122874.s001.docx-1-Gene_Symbol
Genes (30): RCE1, SUCLA2, RIMKLA, DDX25, SERPINA11, COPS3, CYP2U1, ALKBH3, STARD7, UGT2A3, MSLN, RBM45, MVD, PPIP5K2, DDX24, PRMT1, XK, HBS1L, MASP1, RGS17, CRABP1, ATP1A1, VPS50, SLTM, GRB14, DYNLT1, CYB5R4, DHCR7, TMEM213, PWP2
